Paper: PMC7131892 (part 200 of 222)
Gene lists read by software from the paper's tables and supplementary files (Rummagene). Names were converted to human gene symbols, whatever the organism studied; row order is not kept.

Column: NIHMS1554664-supplement-Sup_DataSet_6.xlsx-GO_Astro_AD-Unnamed_11
Genes (266): AAAS, ABAT, ABCB4, ABL1, ACE, ACOT8, ACP5, ACTB, AGR2, AKAP11, ANLN, AP3D1, AP4E1, APOA2, APOA4, APOC2, APOE, ASL, ATG5, ATP13A2, ATP5F1A, AURKA, AXIN1, BAZ2A, BBC3, BCAT1, BECN1, BIRC5, BLNK, CACNG3, CAPN1, CASP8, CASR, CAV2, CBARP, CBLC, CCDC124, CCDC88C, CCM2L, CD14, CD244, CD44, CD74, CD9, CDC27, CDH1, CDH10, CDK2, CHCHD3, CHERP, CHMP4B, CHRNA2, CHRNE, CLTCL1, CLU, CORO1A, COX15, COX7A2, COXFA4L3, CR2, CROCC, CSDE1, CST3, CTNNA1, CTSH, CTTN, CX3CL1, CYBA, CYP51A1, CYTH3, DNAH7, DNAJC11, DNAL4, DNM2, DNMT3A, DOCK7, DPEP1, EDEM1, EDN1, EFTUD2, EIF4G1, ENO1, ENO3, EPC1, EPHA1, EPHA3, ERCC2, ERLEC1, ERN1, ETFDH, FKBP4, FKBP5, FOXJ1, FSCN1, FUS, GATA3, GCAT, GCFC2, GCNT1, GGCT, GH2, GLRX2, GNPTAB, GPAM, GPC2, GRIA1, GSKIP, HDAC4, HDAC9, HEBP2, HEY2, HGF, HIF1A, HIPK2, HRH3, HSP90AA1, HSPD1, HYAL2, IBTK, ICA1, ICAM1, IFNGR1, IGF1, IKBKB, IL10, IL12B, IL1A, IL6, ISL1, ITGA2B, ITGAL, KAT8, KATNAL1, KIF17, KIF1A, KLC3, KPNB1, LIPC, LMO2, LUC7L, MACROH2A1, MAP2K4, MAP2K7, MAPK3, MAPK9, MAPRE1, MBTD1, MCL1, MGST1, MLH1, MMACHC, MMP2, MPO, MRE11, MUL1, NBN, NCK2, NDUFS1, NECTIN2, NEFH, NODAL, NR2E1, NR3C1, NRXN3, NSMAF, OAS1, PAFAH1B1, PAIP2B, PAPOLA, PDK2, PHKG2, PHPT1, PIAS4, PICALM, PICK1, PIH1D1, PITPNM1, PITPNM3, PITX3, PKD1, PLCD4, PLEKHA1, PLG, PNPLA6, PODXL, POLR3G, POLR3H, POP7, PPARGC1A, PPP1R12A, PPP1R37, PPP5C, PRDX6, PRKAR2B, PRL, PSEN1, PSMA4, PTGFR, PTK2B, PTPN18, PTPRC, RAB21, RAB7A, RALBP1, RAPGEF2, RELB, REST, RNASE1, RNF185, RNF40, ROCK1, RSF1, RUNX2, RUNX3, SCMH1, SCN4A, SEC63, SELENOS, SETD1A, SGCA, SGSM3, SH3BP2, SIRT6, SLC44A3, SLC4A4, SLC5A7, SLC9A1, SNPH, SNU13, SNX6, SOX10, SPAG9, SPATA20, SRI, SRP9, STAT3, STK11, STX1B, SUMO1, TAC1, TAF12, TAS2R60, TAX1BP1, TBXA2R, TCF15, TEAD2, TFRC, TGM1, TIMP2, TIMP3, TNFAIP3, TP53BP1, TP63, TRAK2, TRAPPC6A, TRPM7, TSG101, TSPAN32, TYROBP, UAP1, USP28, VASH1, VPS18, WBP2, WDR62, XRCC1

Column: NIHMS1554664-supplement-Sup_DataSet_6.xlsx-GO_Astro_AD-Unnamed_12
Genes (268): AARS1, AASS, ABCB9, ABCC2, ACAD11, ACAT1, ACTR2, ADIPOR2, AGBL2, AIMP2, AKAP1, AKAP8L, ALDH1A2, ANKRD27, AP3M2, APOA2, APOC2, APOC4, APP, ARID4B, ARRB2, ASS1, ATG14, ATG5, ATP1A3, ATP2C1, ATP9A, AZIN2, BCAM, BCL3, BLNK, BMAL1, BPIFB1, BRD9, CACNA1G, CALCOCO1, CAMSAP3, CASP8, CATSPERB, CBARP, CCL28, CD38, CD44, CD74, CD80, CDH15, CDK2, CEACAM1, CEACAM6, CHMP3, CHRNA10, CLIP2, CNN2, CNTNAP1, CORO1A, COX7A2L, CROCC, CSH1, CTDP1, CTNNA1, CTNS, CTSH, CX3CL1, CYRIB, DDX1, DEFB114, DERL1, DLX2, DNAAF11, DNAH11, DNAJA2, DNASE2B, DNMT3A, DSG2, DSP, DYDC2, EDN1, EIF4EBP2, EML2, ERBB3, ERCC1, ERCC2, ETV1, EXOC2, EXTL3, EZH2, FBLN1, FKBP1A, FKBP3, FLT4, FOXH1, FOXN3, FOXO3, FOXP1, FTSJ3, FZD3, FZR1, GAPDH, GDF15, GGA1, GLRX2, GNAO1, GRIN3B, GSKIP, GTF2B, HADHA, HBEGF, HGF, HIF1A, HSP90AA1, HSPA2, HSPA5, HYAL2, IBSP, ICAM1, IDE, IL17RB, IMMT, INPP5D, INPP5K, IPPK, ITGA3, ITGA8, KIF1C, KIF25, KIF9, KITLG, LILRB2, LIM2, LIPC, LNPEP, LRFN1, MAP2K7, MAP3K4, MAPK3, MAPK8IP1, MAPK8IP2, MAPK9, MARCHF6, MARK3, MARK4, MBD3, MDM2, MGARP, MGST1, MGST3, MIEF1, MKKS, MLH1, MLLT10, MMP2, MNAT1, MRC2, MRE11, MTMR7, MUL1, MYO1D, NCAPH2, NDUFS1, NOP58, NOS2, OPRM1, OSBPL7, PAFAH1B1, PDCD10, PDK4, PGM2L1, PICK1, PIH1D1, PITPNM1, PKP1, PLAUR, PLCL1, PLLP, PLXNC1, PMM2, POLR3A, POLR3G, PPARGC1A, PRKAA1, PRKACA, PRKCZ, PRL, PRPF3, PSEN1, PTK2B, PTPN3, PYGL, RAB21, RAB7A, RAB8B, RAD54L, RALBP1, RANGAP1, RAPGEF2, RASA1, RASAL2, RB1CC1, RC3H2, RERG, RFK, RGS14, RIPOR1, ROGDI, ROS1, RPP25, RRN3, SART3, SELENOI, SEMA6A, SFRP4, SH3BP1, SLC10A1, SLC39A13, SLC4A11, SLC4A9, SLC9A1, SMAD4, SMARCD1, SMC1B, SORL1, SOX17, SPAG9, SPAST, SPHK2, SPN, SRF, SRGN, STARD3NL, STK11, STK4, STX2, STX6, SYT7, TAC1, TAF6, TAOK2, TAS2R39, TBC1D23, TGFB1, THOC3, TIGAR, TMEM106B, TMEM33, TNFRSF12A, TNFRSF21, TOMM40L, TP63, TPX2, TRIM37, TRPV4, TSPO, TTC19, TYMP, UBR2, UGGT1, UQCRFS1, URI1, UXS1, VCL, VDAC1, VIM, VPS35, WNT2, WNT5B, WNT6, YAP1, ZC3H14

Column: NIHMS1554664-supplement-Sup_DataSet_6.xlsx-GO_Astro_AD-Unnamed_13
Genes (262): ABI3, ACE, ACTR2, ADAM30, ADRB1, AGO1, AKAP9, AKR1A1, AMFR, ANGPT4, ANLN, AP1AR, AP1B1, AP4E1, APOE, APP, ARHGEF5, ARID4A, ARPC1B, ARRB2, ASPM, ATP11B, ATP1A2, ATXN3, B4GALT2, BCAR1, BCL3, BRCA1, CACNA1G, CAPN3, CASP8, CBLC, CBX3, CCDC40, CCT6B, CD207, CD8B, CDH1, CDKN1B, CDKN2A, CDS1, CELF1, CENPQ, CHD5, CHEK1, CHMP3, CHRNA2, CLCN6, CLEC4M, CLIP1, CLTC, CLU, CNFN, CNTNAP1, COX6B1, COX7B2, CR1, CREB1, CREBZF, CRY1, CRYAB, CTSH, CX3CL1, CYP1A1, DDB2, DDHD1, DICER1, DMC1, DMRT3, DNAH1, DOC2A, DSP, DTNBP1, DYDC2, DYNLRB2, EDEM1, EDN1, EIF4G1, EIF5, ELOVL1, ENG, EP300, EPHA1, EPO, ERBIN, ESCO2, EYA2, F13A1, FCRL2, FCSK, FKBP1B, FTO, GATA3, GIPR, GLS2, GOLGA2, GPX8, GSTP1, GTF2A2, HDAC7, HIF1A, HIPK2, HMOX1, HNRNPC, HSD17B6, HSP90AB1, HTR3B, IBSP, IDE, IL12RB2, IL1B, IL2RA, ISL1, ITGA2B, ITGB5, KIF1A, KIF1B, KITLG, KPNB1, KRR1, LACRT, LBP, LILRB4, LMAN1, LMAN2, LTF, LTK, MACROH2A1, MAP4K5, MAPK3, MAPT, MCCC1, MCOLN3, MECOM, MESP1, MLXIPL, MPC2, MRE11, MSH2, MTA3, MYH14, MYO1D, MYO1E, MYOC, NAALADL1, NCAPH2, NDC80, NDUFB4, NECTIN2, NEDD4, NOP53, NPR3, NR1H3, NSMCE2, NUAK1, NUBP1, OAS1, OSBPL5, OSBPL8, PAFAH1B1, PAX6, PDXK, PIGR, PIK3CB, PIK3R1, PLCG1, POLB, POLR1G, POLR3K, PON1, PON3, PPARGC1A, PPID, PPIE, PREX2, PRKACA, PRKAG3, PSEN1, PSMC3, PTK2B, PTN, PTPRC, PYGB, RAB10, RAB21, RAB27B, RAB8B, RABEP1, RAMP1, RAPGEF2, RASA1, REM1, RNF185, RNF40, ROS1, RRAGD, RSF1, SAMD8, SCARB1, SCMH1, SEC61A1, SERINC1, SERPINB3, SERPINF1, SF3B2, SH3BP1, SIRT1, SLC26A3, SLC44A1, SLC44A3, SLC4A3, SLC6A4, SMARCE1, SNAP25, SNCA, SNCAIP, SNRPB, SOCS3, SOD1, SORL1, SOX9, SPRY2, SPTB, ST18, ST3GAL1, STAT3, STK24, STK4, STX1A, STX4, TBC1D23, TBX21, TBXA2R, TBXAS1, TGDS, TGFB2, THY1, TIMP2, TJP1, TMC8, TMEM230, TNFSF13B, TOMM34, TOMM70, TP53BP1, TP63, TRIM37, TSEN2, TSPAN9, TSPO, TSPOAP1, TYROBP, UCHL1, UFL1, ULK3, UPF1, VPS4B, WWC1, ZC3H3, ZMYND8, ZNF106, ZNF207

Column: NIHMS1554664-supplement-Sup_DataSet_6.xlsx-GO_Astro_AD-Unnamed_14
Genes (253): ABCB4, ABCC2, ABCC8, ABHD17B, ACP3, ACTR2, ADGRA2, ADIPOR2, AGO1, AGPAT4, AIFM2, AKAP5, ALDOA, ANAPC4, APBB3, APCS, APOE, APP, ARHGAP31, ARHGEF10, ASS1, ATG12, ATM, ATP2B4, AURKA, AZU1, B4GALT4, BAG5, BBC3, BCKDHB, BECN1, BIN1, BTBD1, CACNG4, CALM2, CAMK2A, CASP8, CASR, CBLC, CBX5, CCDC6, CCM2L, CCZ1, CDH3, CDS1, CENPQ, CHMP2A, CHRM3, CHRNA2, CLEC7A, CLU, CORO1A, COX7C, COX8A, CPEB3, CPNE6, CPS1, CTNNA1, DAB2IP, DAND5, DAPK2, DCN, DGAT2, DHODH, DHX40, DISP1, DNAH6, DYDC1, E2F2, ELOVL5, EME1, EML1, EMX1, EPHA3, ERBB3, ERCC1, EYA2, FCER2, FERMT2, FGF22, FH, FHOD1, FKBP9, FSCN1, GAB2, GDE1, GGA2, GLUL, GMPPB, GNAI2, GNPNAT1, GPX4, GRIA1, GSTP1, GTF2IRD1, HAVCR2, HDAC7, HIPK2, HSP90AA1, HSPB1, ICAM1, IFT20, IL17RB, IL18, IL34, IL5RA, IL6R, INPP5D, IPMK, ISL1, ISLR, ITGA4, ITGAE, ITGAM, ITIH4, ITM2B, KDM4B, KDM5B, KIF19, KIF2C, KIFBP, LAMC3, LATS1, LGALS1, LPA, LSM8, LTF, MACROH2A1, MAP4K5, MAPK8IP1, MAPKAPK5, MARCHF6, MAU2, MDN1, MECOM, MED24, MFSD2A, MNAT1, MS4A2, MYH14, MYO1E, MYOG, NBN, NHERF1, NLRP2, NODAL, NOP58, NOS1, NSUN2, NUP88, PASK, PAX8, PCNA, PDCD2, PERP, PEX16, PFKL, PFN1, PHF21B, PI4K2B, PICALM, PIK3R2, PLAUR, PLCG2, PLPP1, PNPO, POLR2L, POLR3A, PPIF, PPL, PPOX, PPP1R17, PPP2R5A, PPP3CA, PRKACA, PRKCA, PRMT5, PSMC3, PTK2B, PTN, PTPN22, PTPRC, RAD51C, RANBP1, RAPSN, RBL1, RGS14, RNF139, RPE65, RSF1, SAMHD1, SART3, SDHA, SERPINE1, SEZ6, SF3A1, SH3BP1, SH3PXD2A, SHMT1, SLC1A5, SLC22A1, SLC30A1, SLC4A9, SLC5A4, SLC7A14, SLC9A2, SMARCB1, SNAPIN, SNCA, SOS1, SOX8, SOX9, SPAST, SPDL1, SPPL2A, SPTB, SREBF1, SRF, SRI, SRP9, STARD9, STAT3, STX6, SUPT16H, SUZ12, TAOK2, TBX21, TBXA2R, TCF3, TIMP2, TIMP3, TJP1, TLK2, TNFAIP3, TNFRSF1B, TNK2, TOB1, TP63, TP73, TSG101, TSHB, TSPAN32, USF1, USP8, VAMP4, VAMP8, VPS26A, VPS45, WIZ, WNT5A, YBX3, ZMYND11, ZNF366

Column: NIHMS1554664-supplement-Sup_DataSet_6.xlsx-GO_Astro_AD-Unnamed_15
Genes (247): ABCC8, ACCS, ACP3, ADAT1, ADRA2A, AGT, AKAP6, AKAP9, AKT2, ALDH3B1, ALDOA, ALOX15, AMFR, AMPD2, AP1AR, APOA1, APOE, ARG2, ARRB2, ATP2C2, BAALC, BCS1L, BIN1, CACNG3, CACTIN, CALCRL, CAPN1, CARM1, CASP8, CAV1, CCL28, CCN5, CCR2, CD36, CD74, CD84, CDC42, CDH1, CDIP1, CELF1, CENPC, CHMP1A, CHPF, CHRNA9, CLASP1, CLCA1, CNOT4, CNTNAP1, COX5A, CPNE3, CRP, CRYAB, CSTA, CTLA4, CYBA, CYFIP2, DAB2IP, DGKQ, DMC1, DMRT3, DNAAF1, DNAH10, DNAH7, DNAJA1, DPAGT1, DST, DYDC1, DYNLRB2, ECHDC1, EFNA3, ELMO1, ELOVL1, ELOVL5, EPS8, ERBB3, ERP29, ETV5, FAR2, FBXW7, FCER1G, FCN1, FDFT1, FSCN1, GATA4, GCG, GCNT1, GOLGA2, GPC1, GPX2, GTF2H1, HACD3, HAL, HAUS4, HDAC10, HDAC7, HES1, HIF1A, HIPK2, HSF2, HSP90AB1, HSPD1, ICAM1, IDE, IL12RB1, IL23R, IMP4, IRAK3, ITGA4, ITM2B, JAK1, JARID2, KALRN, KCNQ1, KDM4A, KIF1C, KIF26A, KITLG, KLRK1, LPXN, MADD, MAN1B1, MAPK1, MAPK3, MARCHF7, MAVS, MDH1, MIIP, MPI, MTHFD2, MTPAP, MYH9, MYOC, NCKAP5L, NDUFS1, NECTIN1, NECTIN4, NFATC1, NHERF1, NKX2-1, NRCAM, NRIP1, NSMAF, NSUN2, NUP160, NUP62, OSBPL7, OTX1, OXTR, P2RX5, PCGF3, PHF23, PHOSPHO1, PIAS1, PIAS2, PICALM, PKD1, PLCB2, PLPP1, PMAIP1, PODXL, POLR3K, POR, POU1F1, PPARGC1A, PPID, PPIP5K1, PPP1R12A, PPP1R9B, PPP2CB, PPP5C, PRKCB, PRKN, PRL, PROX1, PTK7, PTPN3, PTPRC, PTPRO, PYCR2, RAB7A, RAB8B, RAD50, RAPGEF2, RAPGEF3, RASA4, RB1CC1, RFTN1, RNASE2, RTN4R, SAMD4B, SART3, SCN4A, SEPTIN4, SERGEF, SERPINE2, SERPINF1, SIRT6, SIX1, SLC18A1, SLC1A3, SLC22A5, SLC4A3, SLC8A2, SMARCB1, SNCA, SNRPD3, SNRPN, SOX17, SPAST, STK3, STXBP1, TAF1C, TAF6, TANC1, TAOK2, TBCCD1, TFAP2B, TFRC, TGFBR1, THRA, TIA1, TIE1, TIPIN, TM7SF3, TMEM177, TMEM259, TMEM33, TMIGD3, TNFAIP3, TNKS2, TOMM40L, TP63, TRAPPC8, TRIB3, TUBG2, UFL1, USP1, VAC14, VPS18, VPS33A, WAPL, WDR1, YBX1, YTHDC2, ZCCHC8, ZFYVE16, ZPR1

Column: NIHMS1554664-supplement-Sup_DataSet_6.xlsx-GO_Astro_AD-Unnamed_16
Genes (235): ACER3, ACO2, ACTB, ACTN2, ADAM11, AGT, AIFM2, AIRE, AJUBA, AKR7A2, ALDOA, AP2B1, APOC1, APOE, APP, APPL1, AQP9, ARHGEF2, ARID4B, ARRB2, ASH1L, ATP11A, ATP2B4, ATP6V1H, ATXN3, AURKB, AZGP1, BIN1, BMPR2, BRCA1, BRMS1L, CABIN1, CACNA1I, CACNA2D2, CACNB1, CAPG, CASP3, CBARP, CCNB1IP1, CCT2, CD44, CD58, CD74, CD81, CDCA5, CDH19, CEACAM1, CENPQ, CHERP, CHMP2B, CKAP5, CLU, CNTNAP1, COG3, COX11, COX4I2, COXFA4L2, CPNE3, CPSF3, CREB1, CRY1, CRYGD, CTDP1, CTH, CTNNB1, CTNS, CTSA, CTSH, CX3CL1, DERL2, DICER1, DLX1, DMAC2, DNAH3, DNAH8, DNAJC15, EGFR, ELOVL1, ENG, EPN1, EPS8, ERBB3, ERN1, ERO1B, FASLG, FBLN1, FBXW7, FCGR2B, FGFR2, FKBP10, FLOT2, FLT4, FUT6, GFI1, GFRAL, GIPR, GPSM2, GPX3, GRAP, GRIA1, GTSE1, HHEX, HIPK2, HPCA, HPGD, HSP90AA1, HYAL2, IGF1, IGF1R, IL21R, INPP5D, IP6K1, IRAK3, ITGAV, ITGB8, KAT6A, KDR, KIF17, KIF1B, KLF2, LEPR, LEPROT, LGSN, LMO3, LYPD5, MAPT, MFHAS1, MNAT1, MSH2, MTHFD2, MTREX, MUL1, MYO1D, MYO9A, NCAPD3, NCK1, NDC1, NDEL1, NEK2, NOD1, NOL3, NOS1, NR1H4, NRG1, NUP98, OSR1, PAK1IP1, PARD3, PCNA, PDE4B, PHACTR1, PI3, PIGG, PIH1D1, PIK3R1, PITPNM1, PITX2, PKN1, PLCE1, PLEKHA5, POLR2L, PRKCA, PRKCZ, PSEN1, PTGIS, PTK7, PTPN21, PTPN6, PURA, PYGL, RAB15, RABGEF1, RAD51, RANGAP1, RASA1, RASAL3, RASGEF1B, RET, RHOU, RNF139, ROCK1, RSF1, SCFD1, SCIMP, SEMA6A, SERPINE1, SGIP1, SH3D19, SIRT1, SLC1A2, SLC22A7, SLC41A1, SLC66A1, SMARCD3, SNAI2, SNU13, SNX6, SOAT1, SOS1, SOX4, SPDL1, SPI1, SPN, SPP2, SPRED1, SPTBN4, SQSTM1, STX4, STXBP1, SYK, SYVN1, TAC1, TBC1D30, TBPL1, THBS4, TNFRSF1A, TP53BP1, TP53INP1, TP73, TRIM13, TSEN34, TXNL4B, TYK2, UAP1L1, VAC14, VAMP1, VAMP3, VIM, VPS4A, WDR12, WIPI2, WNT5A, XRCC3, XYLT2, YWHAE

Column: NIHMS1554664-supplement-Sup_DataSet_6.xlsx-GO_Astro_AD-Unnamed_17
Genes (229): ABL1, ACE, ACOD1, ACTN1, ACTN2, AFTPH, AKAP9, AKR1B1, AKT2, APPBP2, ARHGAP35, ARHGEF2, ARID4A, ASAP2, ATP9A, AURKA, AVP, BCAM, BCL3, BMPR1A, BRAF, BST1, BSX, CACNA1G, CALCOCO1, CASQ1, CBLB, CD2, CD300A, CD4, CD44, CDC37, CDC42, CFAP100, CHMP2A, CHMP5, CHMP7, COX4I1, COX8C, CPEB1, CRMP1, CRYAB, CSNK2A1, CST3, CTNNB1, CTSA, CYBA, DDX54, DERA, DHRS9, DNAJA2, DRD2, DRD4, DSC2, DTNBP1, DYNLRB1, EHD3, EIF4H, EME1, EPHA1, ERBB3, ERBIN, ETFDH, FAF1, FCER1G, FCGR1A, FERMT2, FGF21, FGFR3, FKBP1A, FKBP2, FOXA1, FOXO3, GCLM, GFPT1, GNRH1, GPLD1, GRIA1, HAVCR1, HDAC4, HIF1A, HIPK2, HIRA, HK1, HNRNPD, HPCA, HSP90AA1, HSPA4, HYAL2, ICAM3, ICOS, IGF1R, IL27RA, ING3, ITGAM, JAK2, KAT6A, KCNQ1, KHDRBS2, KIF18B, KIF19, LAMC2, LDLR, LETMD1, LRP4, LTC4S, LYN, MAN1B1, MAP1A, MAP2K4, MAP2K7, MAP3K20, MAPK8IP2, MAST4, ME1, MLXIPL, MRE11, MTARC2, MTRR, MTSS2, MUS81, MYB, MYO16, NAGS, NCK1, NOS2, NOTCH2, NOX4, NPC1L1, NRF1, NTSR1, OLA1, P2RX7, PAWR, PDCD10, PDCD11, PDRG1, PGS1, PHACTR2, PHACTR3, PHB1, PHF5A, PIGN, PIGR, PIK3CB, PIK3IP1, PINK1, PLCG2, PLCZ1, PLIN3, PMPCB, POLR1D, POLR2B, PPEF2, PPP2R5B, PRODH, PROX2, PSMC3, PSMC5, PTAFR, PTPN18, PVR, RAB10, RAB27B, RAB8B, RASA4, RASAL1, RASGRP1, RC3H1, REEP1, RHOA, RLF, RNF103, SART3, SCARA3, SGIP1, SGPL1, SIRT1, SLC22A7, SLC25A32, SLC26A5, SLC4A10, SLC66A1, SLK, SOD1, SORL1, SPDL1, SPO11, SPPL3, SPRED1, SQSTM1, STAG3, STAT3, STX1B, STX6, SUMO1, TAOK3, TBK1, TBP, TBX21, TBXA2R, TCF15, TENT4B, TEP1, TFCP2L1, TFRC, THRAP3, TIRAP, TNFAIP3, TNFRSF1A, TP73, TRAF3, TRAK2, TRIM58, TRPC7, TXNL4A, UBE2I, UCHL5, USP8, VCP, VDAC1, VNN1, VPS11, VPS35, VPS37B, WASL, WNT5A, WWC1, YBX3

Column: NIHMS1554664-supplement-Sup_DataSet_6.xlsx-GO_Astro_AD-Unnamed_18
Genes (217): ABCC10, ABR, ACP3, ACTN2, AKAP9, AKT3, AMOTL2, ANK3, AP1M2, APH1A, APOA1, APOE, APP, ARHGAP31, ARHGEF5, ASPM, ATG5, ATP11B, ATP13A2, ATP2B1, AURKA, AURKC, BAALC, BFSP1, BOK, BPI, BRCA2, C1QTNF4, CA2, CACNA2D2, CAPZB, CASP8, CASR, CCR4, CCR6, CD14, CD34, CD44, CD79B, CD86, CDC42, CDHR2, CEACAM1, CETP, CHMP4B, CHP2, CHPF2, CHRFAM7A, CHRNA3, CLDN3, CLIP3, COL11A1, COL1A1, COQ2, COTL1, CTDP1, CTNS, CYP2W1, DCTN1, DHFR, DMTN, DNAAF5, DNAH10, DNTTIP1, DOCK10, DOCK7, DSG3, DYNC1LI2, EGFR, EIF2B3, ENO2, EP300, EPHA8, EPPIN, EZH2, F2RL1, FCER1G, FEZF2, FGFR3, FOXJ1, FUT6, FYN, GCAT, GFAP, GH1, GOT1, GPLD1, GSKIP, GSTM2, H2AZ1, HACD3, HBEGF, HEY2, HOMER1, HOPX, IGF1, INPP5D, IRAK2, IRX1, ISL1, ITGB6, IZUMO1, KCNK2, KDM5A, KIF5B, MAPK1, MAPKAPK5, MARK2, MAT2B, MCM6, MECOM, MET, MLH1, MOV10L1, MRNIP, MSH4, MSH6, MVB12A, MYH14, MYO15A, MYO1C, MYOG, NCK1, NDUFC1, NFKB1, NSUN2, NUDC, NUP43, OAS3, P2RX7, P4HA2, PAF1, PCTP, PDCD10, PGM2L1, PHB1, PIGR, PIK3CA, PIK3R2, PLCG1, PLCH2, POLB, POLR2B, PPID, PPP1R13B, PPP1R8, PPP2R2C, PRIM1, PRKCQ, PRKN, PRPF6, PRRT2, PSEN1, PTCD2, PTEN, PTK2B, PTPN12, PTPN3, PVR, QKI, RAB8A, RBBP5, RGS14, RIGI, RNASE8, RNF14, RNF4, ROCK1, RORA, RRP1, RXFP1, SIRT2, SLC22A14, SLC24A4, SLC33A1, SLC46A1, SLC8B1, SNAP29, SNX24, SORL1, SPN, SPTBN4, SPTBN5, SPTLC1, SRI, STAT3, STK11, STXBP2, SUN1, SUPT16H, SURF1, SYMPK, TBC1D10A, TBC1D22B, TCF15, TCF3, THOC1, TICRR, TIMP3, TIMP4, TLR9, TMEM106B, TMEM135, TNFRSF10B, TNKS, TRIM13, TRIOBP, TXK, USP28, UTRN, VPS26A, VPS35, VRK1, YIPF1, ZC3H14, ZFYVE1, ZMAT2

Column: NIHMS1554664-supplement-Sup_DataSet_6.xlsx-GO_Astro_AD-Unnamed_19
Genes (217): ABAT, ABCB9, ABHD12, ACE, ACER3, ACTB, ACTN2, ACTR2, ADCYAP1, AHI1, AP2S1, AP4B1, APOA2, ARFGEF1, ATP2A3, ATP2B4, ATXN3, B2M, BAIAP3, BBS10, BCL10, BICD1, BMP5, C21orf91, CA2, CACNG7, CALM3, CAMTA1, CBFA2T3, CBLB, CCN5, CCNT1, CD14, CD2AP, CD300A, CD3E, CDC42, CELSR1, CEP120, CERS4, CHMP7, CMSS1, CNOT4, COASY, COX6A2, CR1L, CSK, CTNNA1, CTSH, CYBA, CYP27B1, DCXR, DHX58, DNAAF19, DNAJB11, DNAJC3, DNTTIP1, DPYSL3, DSG1, DTL, EDN2, EIF2S1, EIF4E, EIF4EBP3, EML1, ENO3, EPHA10, ERCC4, ERN1, ESCO2, F10, FAIM2, FAP, FBXL19, FBXO32, FCGR2B, FGF10, FGF21, FGFR1, FHOD1, FOXO3, FOXRED1, GALR3, GDF9, GHR, GNAI3, GNB4, GPLD1, H6PD, HAP1, HAVCR2, HDAC5, HOXA3, HSF2, HSP90AA1, HTRA2, IGF1, IL1B, INPP5D, IRX2, ITGA4, ITGA8, ITGB2, ITGB6, IZUMO1R, JPH4, KANK1, KDM5A, KIF26A, LAMTOR4, LCP1, LCP2, LILRA2, LILRB2, LRWD1, LSM5, LSM6, LTF, MACROH2A2, MDM2, MFF, MOB1A, MOV10L1, MRI1, MYB, MYO1C, MYO3B, NDC1, NDFIP2, NDST1, NHERF4, NKX2-1, NOS2, NR1H4, NSMCE2, NUP62, OAS2, OPRK1, OSBPL5, PAWR, PELI1, PIAS2, PISD, PITPNM3, PLCB3, PLPP1, POLR2J2, PPP1R15A, PPP2R5B, PRDM2, PRKACA, PRKCI, PRL, PTGS2, PTK2B, PTPN2, PTPN21, PTPN23, PTPRD, PYCARD, RAD18, RAD51, RAD54L, RAI14, RAPGEF3, RAPSN, RASA1, RBX1, RET, RHOA, RNF103, SART3, SCARB1, SCLY, SCN4A, SDHA, SERPINB3, SET, SETD1A, SFMBT2, SHC2, SLC1A3, SLC22A8, SLC26A1, SLC8B1, SLC9A1, SLX4, SMC3, SNCA, SNPH, SNW1, SNX21, SQSTM1, SREBF1, ST3GAL2, STXBP6, SYT1, TAB1, TAF12, TBC1D20, THOC3, TIMM22, TLN2, TMEM259, TRPM7, TXN2, UBTF, UFL1, UNG, VASH1, VPS26A, VPS33B, VPS35, WNT5A, XPO7, YPEL3, ZNF804A

Column: NIHMS1554664-supplement-Sup_DataSet_6.xlsx-GO_Astro_AD-Unnamed_20
Genes (200): ACADVL, ACTR2, ADGRG6, AJUBA, AP1AR, APLP2, APOE, ARCN1, ARRB2, ATP11A, ATP1A2, ATP6V1H, AURKA, AURKB, B4GALT3, BBS2, BCAR1, BCL2L11, C10orf71, CACNA2D2, CAPN3, CAV3, CBLB, CCNT2, CD36, CD80, CDC14A, CDC14B, CDH17, CDK2, CDK9, CEACAM1, CERS2, CHEK1, CHID1, CLTCL1, COX11, CRY1, CTCFL, CUL1, CYP46A1, DAB2IP, DDC, DDX1, DDX19B, DHX15, DIO3, DLG5, DNAH3, DNHD1, DSC3, EDNRA, EHD3, EIF2B3, ENO1, ENO2, EPB41L2, EPHA6, EPHB4, EPS8, F7, FAR2, FBF1, FGF10, FGFR2, FIBIN, FUT2, GATA4, GNAI3, GOPC, GSDMD, GSTP1, GSTZ1, HIF1A, HIPK2, HOXA9, HRH4, HSP90AB1, ICAM1, ICAM2, IDE, IL12B, IL6, IRX3, ISL1, KIF26A, KIF3B, KITLG, LHFPL2, LILRA2, LILRB2, LRSAM1, LUC7L3, LYN, MACROH2A2, MAPK3, MAPRE1, MARK2, MAT2B, MBD3, ME2, MGLL, MGRN1, MOB1A, MUL1, MYO1D, NDE1, NOS1, NR1H3, NUP62, OXTR, PARK7, PARP1, PCDHA7, PCNA, PCYT1A, PDE4B, PDIA3, PEX11A, PFN2, PHACTR3, PHF12, PIK3IP1, PIK3R2, PKN2, PODXL, POU2AF1, PPIH, PPP1R12A, PRDX1, PRKAA1, PRKACA, PRKCD, PRKCZ, PRKD1, PRNP, PSEN1, PSMB5, PTPN11, PTPN18, PTPN23, PTPN6, PYCARD, RAB8B, RAC3, RAD1, RAD21, RAD23A, RANBP2, RANGAP1, RAP1GAP, RGS14, RHOA, RIPK2, RPS27L, RTN4, SCN1B, SCRIB, SGPL1, SKIL, SLAMF1, SLC22A8, SLC22A9, SLC24A1, SLC27A5, SLC30A9, SLC44A1, SMARCA2, SMARCB1, SMARCD2, SMC6, SNX21, SNX6, SPRED1, SPTLC2, SRF, STAT2, STXBP6, STYXL1, SUZ12, TBC1D15, TFAP2B, THOC1, THRAP3, TMEM259, TNFAIP1, TNFRSF13B, TREM2, TRIM63, TRIOBP, TSEN15, TSG101, UNC13B, UVRAG, VDR, VPS33A, VRK3, WAPL, YAP1, YWHAE

Column: NIHMS1554664-supplement-Sup_DataSet_6.xlsx-GO_Astro_AD-Unnamed_21
Genes (187): ACACB, ACAT1, AHCY, AKAP8, AKR1B1, AMPD3, ANAPC5, ANGPT2, ANK2, APOE, APP, ARHGEF28, ARHGEF5, ARPP19, ASPM, ATP1A2, ATP2B1, ATP2C1, AURKA, AXIN1, BLOC1S6, BNIP3, CABIN1, CACNG4, CALCA, CALR, CAPN1, CBFB, CCAR1, CCR7, CD4, CDH17, CDH2, CDKN1A, CENPS, CFAP73, CHD4, CHKB, CLASP1, CNPY4, COL16A1, COX7A2, CR1, CR2, CRY1, CSK, CTTN, CYB5A, CYB5R4, DAPP1, DDIT4, DOK1, DSC1, DSC2, DYDC2, EDNRB, EFTUD2, EGFR, EIF5A2, ENAH, F2RL1, FOXO3, GATA6, GMDS, GOLGA2, GOPC, GRB10, GSN, GSTO2, GTSE1, HES5, HGF, HSPA2, HSPH1, ID4, IFNG, IKZF1, INPP4A, INS, IP6K2, ITGAV, ITGB5, ITM2B, JAK2, KCNAB2, LAMTOR4, LATS1, LRP2, LRRC14, LYN, MAFF, MAP2K4, MAP2K7, MAP3K7, MCOLN1, MED24, MKKS, MLH1, MYO1C, MYO1D, MYO1E, NAGPA, NCK2, NHERF1, NOTCH1, NUMB, NUMBL, OAS3, OGFOD1, P2RX1, PDE4B, PFDN4, PICK1, PLCL2, PLK1, PLSCR4, PMAIP1, POLD1, POU2F2, PPP1R12A, PPP2R1A, PPP2R3A, PRKN, PRL, PRLR, PRPF8, PSMA2, PSMA3, PSMC5, PTPRC, RAB33B, RAB7A, RAD50, RASAL1, RASGRP1, RASSF1, RGS11, ROCK1, ROS1, RPL23, RTN4, SDS, SELENON, SERP1, SERPING1, SEZ6L, SIRT1, SIRT6, SLC22A9, SLC4A2, SLIT1, SNCA, SNX6, SNX9, SOCS3, SREBF1, SRF, STIMATE, STX4, SUN1, SUPT6H, SYNE4, TAOK2, TBP, TDRD3, TF, TFAP2C, TGFBR3, THBS1, TICAM2, TMEM14A, TMOD1, TNFRSF13C, TP53BP1, TPX2, TRIM58, TYRO3, USP33, USP7, VAPA, VCAN, VPS16, VPS37A, WDR1, WIPI1, WNT5A, ZMPSTE24

Column: NIHMS1554664-supplement-Sup_DataSet_6.xlsx-GO_Astro_AD-Unnamed_22
Genes (179): ABHD12, ABL1, ACP5, ADAM19, ADAM30, ADCY2, AFDN, AJAP1, ANXA1, AP1M1, AP3S2, AP4M1, AP5M1, APOH, ARID4B, ARRB2, ASPN, ATP13A2, ATP8B1, BCKDK, BCL2L12, CACTIN, CACYBP, CANX, CCR5, CD36, CD46, CD55, CD6, CDC42, CEACAM1, CHD4, CHUK, CNOT3, CNTNAP1, COXFA4L3, CPSF1, CR1, CSGALNACT2, CTR9, DAG1, DDC, DDX19A, DNAAF4, DNAAF5, DRD1, EDN1, EFEMP1, EFNA4, EHHADH, ERBB3, ERCC4, ESCO2, EXOC2, FBLN1, FERMT3, FGF10, FHL2, GABBR2, GPR149, GPR68, GRIA1, GRIN2B, HAGH, HIF1A, HIRA, HMGA2, HSPB1, ICAM1, IFT20, IGF1, IL10, IL1R2, IRAK3, ITGAE, ITGB7, IYD, JAK2, JPH4, KCNAB2, KPNB1, LAMP3, LTBP4, LXN, LYN, MAEA, MAP2, MDM2, ME1, MFN2, MIEF2, MTMR3, NAALAD2, NDEL1, NEDD4, NEK2, NNT, NOTCH1, NOX4, NPHP4, NPR3, NR3C1, NRP1, NUMB, OAS2, PALS1, PID1, PIGS, PIK3R1, PIK3R2, PITPNA, PITPNM3, PKD2L2, PLA2G4B, PPP2R2C, PPP2R5A, PPP5C, PRKAG2, PRKN, PRPF40B, PTEN, PTGS2, PTPN23, PTPRC, PYDC1, RASSF1, RETSAT, RHOA, RIPK2, RNF10, RNF43, RPL18, RTEL1, SAG, SART1, SDSL, SETD1A, SETD1B, SGIP1, SH2B2, SH2D5, SH3GLB1, SIRT1, SIX3, SKI, SLC11A1, SLC22A13, SLC26A2, SLC9A1, SNAI2, SNF8, SNTA1, SORL1, SPAG5, SPRED2, ST8SIA5, STAG3, STAT1, SUDS3, SUPT16H, SYK, TBPL1, THADA, THOC1, THRB, TIGAR, TMEM201, TOB1, TOP3B, TRAP1, TSG101, TUT1, UBE2I, UGGT2, USP6, VAMP2, VPS18, VPS37B, WIPI1

Column: NIHMS1554664-supplement-Sup_DataSet_6.xlsx-GO_Astro_AD-Unnamed_23
Genes (168): AACS, ABCB1, ACER3, ACOD1, ADAM8, ALDOA, AP1G1, APP, ASS1, ATP1A2, ATP5F1D, ATP6V1A, BMAL2, BMP10, BMPR2, BRCA1, CALM1, CAMSAP3, CANT1, CAPN10, CAPN3, CASP3, CASQ2, CAV3, CBLC, CBX5, CDC14B, CENPM, CHD5, CIT, CNN2, COL16A1, COL9A3, COX7B2, CPB2, CPSF2, CSAD, CTNNB1, DEDD, DENND3, DKK3, DLD, DNAJA3, DONSON, DROSHA, DYRK2, EFNA4-EFNA3, EIF3A, EMX1, EP300, EPHA8, FAH, FGF4, FLCN, FLT1, FOXJ1, GABRA1, GEN1, GJB6, GPR87, GRIA1, HDAC4, HIRA, HMOX1, HOOK3, HSPA2, ICAM1, IDE, IFI30, IGF1, IGSF9B, IL10, IL1RN, IL36R, IRF6, ITGAM, ITGAX, ITGB5, KHSRP, KIF5B, KLHL20, LTA4H, MACROH2A1, MAP2K4, MAP3K7, MAP4K4, MCOLN3, MRAP2, MTHFD2, MYO1C, NDC1, NDUFS7, NEK2, NFKBIA, NHLH2, NOD1, NR1H3, NR5A1, NTRK3, NTSR1, NUAK1, OPRM1, OXT, P2RX3, PARK7, PARP10, PAX2, PCBP4, PGM1, PITPNB, PKD2, PLCD3, PLD1, PMAIP1, PMM1, POLB, PPP1R1A, PRKACA, PRKAR1A, PRKCI, PRKN, PRR11, PSEN1, PSMC3, PTK2B, PVRIG, RANBP1, RANGAP1, RAPGEF3, RGPD8, RNF40, RPS6KB1, SCEL, SCIMP, SCN5A, SF3B6, SGF29, SIRT2, SLC22A10, SLC37A1, SMAD4, SMC1B, SMPD3, SNRPE, SNX13, SOS1, SPR, ST3GAL6, STAG3, STARD3NL, STRN4, STX6, TECR, TGFB2, TIGAR, TNNC2, TP63, TRIM67, TRIOBP, TSG101, TYR, UBQLN1, VDAC3, VPS28, WNT5A, YAP1, ZFYVE21, ZNF335

Column: NIHMS1554664-supplement-Sup_DataSet_6.xlsx-GO_Astro_AD-Unnamed_24
Genes (164): AACS, ABCC2, ABL1, ACACB, ACP4, ADAM10, ADORA1, ANP32E, ARAP3, ARG2, ARHGAP45, ARHGEF2, ASAP1, ATG14, ATP11B, ATP1A2, ATP8B1, BCL2, BCL3, BMPR2, BRD1, BRPF3, C5, CA14, CACNA1S, CAND1, CASR, CCN4, CD40, CD80, CDA, CDC37, CDC5L, CDH7, CDS2, CENPA, CENPM, CENPT, CEP83, CFAP20, CFHR2, CHMP2B, CHMP4C, CHORDC1, CHRNA4, CORO1A, COX7A2L, COX8A, CRYBA1, CTSV, CTTN, CXXC1, CYP1B1, CYRIB, DERL3, DGKD, DNM2, DRD2, DUOX2, DUSP12, DYNLRB2, DYRK3, ELL3, ELOVL1, EPHA1, EPHA2, FA2H, FCGR2B, FLG, FOSB, FPR2, FUT2, FZD5, FZR1, GIPR, GSN, GSTO2, GZMB, HDC, HIF1A, HSP90AA1, IFNA6, IL33R, IL4I1, IMMT, ITGA10, ITM2B, KCNA1, KCNG1, KIF22, KLF4, KPNA2, LEO1, LTF, MAGI2, MAP3K20, MAPT, MCM7, MIS18BP1, MSH2, MSMO1, MSX2, MYH9, NAE1, NCBP3, NCK2, NF1, NHERF2, NRIP1, PARK7, PDGFRL, PEA15, PGR, PHGDH, PIAS2, PIBF1, PITX2, PKD2, PLCG1, PPP2R5B, PRCP, PSEN1, PTPN23, PTPRC, RAB7A, RBPJ, RPL6, RPS6KA2, SARS1, SETD2, SF3B1, SH3BP1, SIRT1, SIRT2, SLC1A2, SLC4A11, SLC4A5, SLC9B2, SLK, SMARCA4, SORL1, STAT1, TBC1D14, TEK, TERT, TGFB2, TIMM13, TMEM106B, TP53BP1, TP73, TRAIP, TRAK2, TYMP, UBE2W, VASP, VPS39, VSIR, WFDC1, WTIP, YBX3, ZFYVE26, ZNF346, ZNF541, ZSCAN4

Column: NIHMS1554664-supplement-Sup_DataSet_6.xlsx-GO_Astro_AD-Unnamed_25
Genes (162): AACS, ACIN1, ACSM2B, ADNP, ADRA1A, AFAP1L1, AKAP9, AKR7A2, AP3S1, APBB2, ARSB, ASIP, AXIN1, BBS2, BBS4, BDKRB1, BICD2, BRCA2, CALCOCO1, CCR1, CD40, CD74, CDC14A, CDK6, CDKN1B, CHMP1A, CHMP4A, CNR1, COX5A, CP, CREBL2, CRTC3, CTCF, CXCR4, DDX19A, DGKH, DNAJB6, DNHD1, DNM1L, DNM2, DOCK7, DUSP3, ELOVL1, EMC9, ENSA, EPS15L1, EXOC5, FAF1, FBP1, FCN1, FERMT2, FGF12, FGFR1, FKBP1B, FXR1, GAL3ST4, GAPT, GCDH, GCLM, GFI1, GOPC, GOSR2, GRM2, GSK3B, HACD3, HDAC1, ICAM4, IDH3B, IFNA8, IL12B, IL18R1, ITGA9, ITGAV, JADE1, JAK2, KAT8, KDM3A, KIF17, L3HYPDH, LAMP3, LIMD1, LRRK2, MAP2K6, MAPRE1, MAPT, MAST2, MEFV, MESP1, MET, MRNIP, MSH2, MTMR3, MTSS2, MYH9, MYO1C, NDC80, NDE1, NFE2L3, NPIPA1, NUDT21, NUP62, OXCT1, OXTR, P2RX5, PARK7, PCDHB4, PDCD4, PHLPP1, PIBF1, PIK3R1, PKP4, PLA2R1, PML, PRKAA1, PRKD2, PRPF3, PSEN1, PTPN12, PTPN3, RAB21, REST, RHOA, RNF43, RORA, RPLP0, RUVBL2, S100A10, SART3, SATB2, SGSM3, SIRT1, SLC17A6, SLC22A25, SLC26A5, SLC3A2, SLC7A11, SNAP25, SORL1, SOX11, SPA17, SPHK2, SPPL2A, STARD7, SYT7, TBX21, TEK, THNSL2, TIMP3, TNFRSF1B, TOMM22, TP53, TREML1, TRIP13, TRPA1, TRPM3, TUBG1, UBA5, USP8, WDR76, XRCC2, ZMYND8, ZSWIM2

Column: NIHMS1554664-supplement-Sup_DataSet_6.xlsx-GO_Astro_AD-Unnamed_26
Genes (157): ABCD2, ADAM19, AHCYL1, ANGPT4, AP1AR, AP2A2, AP4E1, APAF1, APBB1, ARID1A, ARK2C, ASPA, ASPM, ATF5, AZU1, BAX, BBC3, BOD1, C2CD5, C8B, CAD, CASR, CCNK, CD2AP, CDC37L1, CDC42, CDHR3, CEACAM1, CHD8, CHMP1B, CLASP1, CLSPN, CORO1A, COXFA4L2, CRHR1, CSK, CTSA, DCAF4, DDIT4, DNAH2, DNAJA1, DOCK3, ECHS1, EDN1, EGR1, EMP2, EPHB6, F2RL2, FBXW7, FERMT1, FGF10, FGFR3, FOXO1, FURIN, GADL1, GALR1, GDPD3, GFUS, GLUL, GPATCH1, GSTP1, HEG1, HM13, HMOX1, HPCA, HSPA8, HTR2A, ICAM5, IFIH1, ITGB1, ITGB7, L3MBTL2, LATS2, LEPR, LETM1, MADD, MAPRE3, MARCHF5, MCCC1, MOAP1, MOV10L1, MYO1C, NCF1, NDST1, NEDD4L, NHERF1, NR1H3, NR1H4, NTSR1, OIP5, OVOL2, OXCT1, P2RX1, PABPC4, PATZ1, PCDHA6, PDGFB, PFKP, PGR, PIBF1, PICALM, PLAG1, PML, PPP1R15A, PRDM1, PRKAA1, PRKCI, PRKCZ, PTK2B, PTPN6, PYGO2, RAB27A, RANGAP1, RNF14, RNF40, RPS19, SAMM50, SDHB, SELENOK, SEMA3A, SERPINE1, SERPINF1, SERPINF2, SHC3, SIN3B, SLC10A2, SLC22A24, SLC25A1, SLC27A5, SLC4A10, SLC6A2, SLC8B1, SMC5, SNPH, SNX6, SOAT1, SOD1, SPNS2, SPTLC1, SSH1, STAMBP, STX4, TAF1B, TAF6, TBC1D4, TCHH, TESC, TNR, TP53INP1, TTBK2, TUBG1, USP7, USP8, VDAC1, WNT7A, XRCC1, ZNF830

Column: NIHMS1554664-supplement-Sup_DataSet_6.xlsx-GO_Astro_AD-Unnamed_27
Genes (153): ACAT1, ACTN2, ADRA2A, ADRB1, ADRB2, AKT1, ALOX5AP, AP3D1, APP, ASF1B, AURKA, BLMH, BRD1, CA6, CAMTA2, CANX, CD81, CD93, CDC42, CEACAM1, CGNL1, CHGA, CHMP2B, CHRNB4, CLASP1, CORO1A, COX8C, CSK, CSTF3, CTSH, CUL9, CYBA, DAND5, DGAT2, DHODH, DHX36, DLG5, DLL4, DNAH14, DOP1A, ECM2, EFNB3, ENG, FANCD2, FAS, FCN1, FGF20, FGFR3, FLCN, FRS2, GATA3, GATA4, GNPTAB, GPER1, GPR65, GPR75, GRIN2D, GRPEL1, GSR, GZMB, HDAC1, HDAC4, HEXB, HMGN3, HOMER2, HUS1, ICAM1, IDH2, INF2, INPP5D, ISL1, ITGAD, ITGAX, ITGB8, KCNN4, LCE2B, LDLR, LYPLA1, MAST2, MBD2, MCOLN1, MGST2, MICAL1, MSH2, MT3, MUL1, MUS81, MXD1, NBN, NCOA1, NDUFB3, NHERF4, NOS1, NTSR1, NUAK1, NUMB, NUP62, PAPOLA, PCDHGA2, PELI1, PIAS1, PIGU, PLD4, PLPBP, PPARD, PPP1R1C, PPP1R9B, PRKD1, PSEN1, PTGS2, PTPN14, PTPN4, PTPN6, PTPRC, RASGEF1B, RBM7, RIN3, SELP, SEMG1, SIRT4, SIX4, SLC22A6, SLC26A5, SNRPB, SPPL2A, SPRED1, SSH1, ST8SIA1, STAT3, STK38, STXBP1, TESK2, THOC1, TMC8, TNFRSF13B, TNRC6A, TP53, TRAF4, TRIM6, TUBA1B, TUBE1, TUBG1, UBE2W, UFL1, VAC14, VASH1, VCAM1, VIL1, VPS33B, VTI1B, WDR82, WNT5A, ZFYVE26

Column: NIHMS1554664-supplement-Sup_DataSet_6.xlsx-GO_Astro_AD-Unnamed_28
Genes (150): ABCC2, ACACB, ACVR2A, ADAM2, ADAM8, AGO1, AGO2, AP3M1, ARHGAP28, ARHGAP5, ARSB, AURKB, BAG1, BFAR, BMPR1A, BNIP3L, BST1, CARF, CASR, CBLC, CBS, CCR2, CD209, CD40, CDC14B, CDC42, CDIPT, CEMIP, CERT1, CHMP5, CLSTN1, CLTC, COASY, COL18A1, COX7C, CREB3L3, CRYAB, CST3, CTR9, CUEDC2, DAB2IP, DAO, DHDH, DNAH17, DNM1L, DNM2, DSG2, DUSP22, ENOSF1, EPHB2, ESR1, EVI5L, FEM1B, FGL2, FIS1, FKBP1B, FOXP1, GADD45A, GHRL, GNAI3, GRIA1, GSTP1, GTSE1, HELT, HHEX, HP1BP3, ICAM2, IGSF9, IL11, IRAK3, IRF1, ISL1, ITGA5, ITGB1, KCNG1, KCNQ1, KIF1C, KMT2D, LRPPRC, LXN, MAP2K7, MAPK14, MCL1, MCM4, MCM6, MCUR1, MIF, MLH1, MLX, MYH14, MYO1C, MYO1D, NECTIN2, NHERF4, NME8, NOX3, OPRL1, OR56A1, PAG1, PDGFRB, PDIA3, PDPR, PHF21A, PHGDH, PIK3CG, PLK3, PODXL, PPP1CC, PRKACA, PRKD2, PTGS1, PTPRC, PTPRN2, RAB10, RCOR1, RPH3A, RPL31, SCFD1, SERPINA4, SH3RF2, SLC19A1, SLC25A15, SLC26A6, SLC38A7, SLC9A1, SMAD3, SMARCD2, SNAP25, SNRPB2, SPHK2, SPRR2G, STK38, SUMO1, TBX3, TIAM1, TIMM9, TPM4, TRPM7, TRPV4, TSG101, UBE4B, VPS33B, VPS37B, VRK1, VRK3, WAC, WWC2, YTHDC1, ZFPM1, ZNF385A
